Paper: PMC7647718
Gene lists read by software from the paper's tables and supplementary files (Rummagene). Names were converted to human gene symbols, whatever the organism studied; row order is not kept.

Column: 10-1055-a-1124-7225.nxml--Gene_Marker; 10-1055-a-1124-7225.nxml--Gen_Marker
Caption: HER2 und PTEN nachgewiesen und im Sinne von „targetable mutations“ zielgerichtet angegangen werden ( **Tab. 7**)  Tab. 7 Mögliche in der ctDNA detektierbare Alterationen und deren potenzielle BedeutungESR1PIK3CAAKT1HER2TP53PTENBRCAMikrosatelliteninstabilität (MSI), Verlust der Heterozygotie (LOH)
Genes (6): AKT1, ERBB2, ESR1, PIK3CA, PTEN, TP53
